Gene lists read by software from the paper's tables and supplementary files (Rummagene). Names were converted to human gene symbols, whatever the organism studied; row order is not kept.

Genes (6): SULT1C4, H2AC14, PCDHB15, CHRNE, H2BC14, QRFPR
Column: 13148_2018_451_MOESM3_ESM.docx-0-Symbol
Caption: surviving less than 2 years to evaluate any potential biologic effect (Additional files 2, **3**)  (DOCX 20 kb)

Genes (19): NKX2-8, EID3, SP8, PON3, FOXC2, CXCL6, ZFP42, RSPH9, TAC1, H3C6, ZNF382, DIO3, ALX1, PITX1, HSPB6, MSC, DEUP1, FOXE1, SLC6A15
Column: 13148_2018_Article_451.nxml--Gene_symbol
Caption: to evaluate the genes hypermethylated in the patients unique to patients surviving less than **2**  Hypermethylated genes by MethylMix criteria unique to patients who survived less than 2 years after cystectomy (references listed in Additional file 3: Table S3)CXCL6ZFP42PITX1RSPH9HIST1H3ESP8TAC1PON3ABF1FOXE1CCDC67ALX1SLC6A15EID3NKX2-8DIO3FOXC2HSPB6ZNF382

Genes (66): TCEAL7, ZNF492, TLX3, GSTM1, GSTM5, PON3, ZNF208, NKAPL, CHRNE, CLIC6, POU4F1, PCDHB15, IRX5, ZNF454, HOXA11, SLC10A4, ZNF154, SP8, LRRC4, DEMA1, ZNF671, HPDL, NEFM, SPAG6, HBQ1, FOXG1, MT1E, CIDEB, TBX18, KLHL34, CXCL6, SULT1C4, RBP1, SLC6A15, C2CD4D, SLC22A16, ANGPTL2, EID3, RIC3, CBLN1, TMEM106A, FOXI2, LEP, H1-1, SNX32, ADAM32, FIBIN, TRIM58, H3C6, BST1, ZNF418, EPHX3, ZNF626, COX7A1, FOXD3, RSPH9, FOXC2, CYP1B1, ZNF578, ZSCAN12, ZDBF2, ZNF132, ZNF334, NKX2-8, ANKRD53, RPL39L
Column: 13148_2018_451_MOESM1_ESM.xlsx-1a_All_hypermethylated-HGNC_Symbol
Caption: = 0.02. Identities of all genes significant by MethylMix are included in Additional file **1**  (XLSX 58 kb)

Genes (157): SLC10A5, S100A14, BATF, KRT18, ARHGDIB, CCN6, LAD1, NAA11, SYT8, WBP2NL, CAPNS2, BCAS1, ANXA9, TM4SF1, PLA2G4F, CDK3, TENT5D, DENND2D, TSPAN8, TAF1B, C1orf210, INSL6, SPINK4, IL36R, PPP4R3C, CTSW, FAM25A, MAPK13, DKK4, MAGEB1, CDH26, ELF3, ARHGAP32, POF1B, ZP1, SLITRK6, PRR15L, KRT17, GUCA2A, GPR152, KRT7, RNF186, SPINK7, C1orf116, GPR87, YOD1, DNAJA4, PLA2G2F, IL1B, CARD6, ADH1C, MAGEB2, DQX1, INAVA, CCDC120, PSCA, SPDYC, CLDN1, GNAT3, FXYD3, ZNF750, CALML3, MGST1, BAGE, GTSF1, LRG1, ZNF556, UPK1B, PLEKHG7, LRRIQ4, PRDM9, IL20RA, CAPS, TUBA3C, RAET1E, NOBOX, KRTAP1-1, SPINK1, RLN2, LY6K, VAMP8, TNFAIP2, CLDN4, MKRN3, NECTIN4, GBP6, PTK6, SSX3, ARL14, MOGAT2, EDARADD, S100P, DDX53, ADH7, S100A9, KRT8, DAPP1, TMPRSS4, ESM1, UPK2, AGR2, ADGRF1, TMEM40, S100A16, TEX55, DHRS2, CDC50B, CXCL17, LY6D, EHF, TRIM29, KRT15, CALML5, IL12RB1, PTPN22, TMPRSS12, GAGE4, PSORS1C2, KRT14, KRT23, TACSTD2, SNCG, CSTA, KRT13, KRT20, TNS4, BNIPL, FTHL17, TSTD1, GPR15LG, GDPD3, SCNN1A, KRTAP3-1, GJB5, KLHDC7A, PROM2, PRELID3B, GAGE12J, DCAF4L2, CASP10, LIPC, SSX1, PLA2G10, GPX2, ELF5, F11R, C19orf33, ADH6, CHMP4C, BCL2L15, MIA, SACK1C, RAB25, SULT1A2, CEL, TFF1, DCAF8L1
Column: 13148_2018_451_MOESM1_ESM.xlsx-1b_All_hypomethylated-HGNC_Symbol
Caption: = 0.02. Identities of all genes significant by MethylMix are included in Additional file **1**  (XLSX 58 kb)

Genes (61): HOXB3, GSTM2, ZNF454, TBX18, C2CD4D, RIC3, SNX32, RPL39L, COX7A1, FOXD3, CYP1B1, TMEM106A, ZNF578, MEIS1, ZNF418, DEMA1, HPDL, REC8, HBQ1, SLC6A15, PCDH10, ZNF492, DDAH2, SPAG6, ZNF671, H1-1, ZNF154, TLX3, HOXA11, ZNF132, ZNF208, KLHL34, CCDC106, ZNF662, IRX5, ZNF626, LRRC4, MFAP4, EPHX3, NKAPL, ANKRD53, CLIC6, POU4F1, SLC10A4, NEFM, FOXI2, GSTM5, BST1, LEP, ADAM32, TRIM58, ZNF334, FOXG1, ZSCAN12, RBP1, H3C12, GSTM1, LTC4S, MT1E, CIDEB, ARL9
Column: 13148_2018_451_MOESM1_ESM.xlsx-1c_Survive_2yrs_hypermethylated-HGNC_Symbol
Caption: = 0.02. Identities of all genes significant by MethylMix are included in Additional file **1**  (XLSX 58 kb)

Genes (184): APOL4, SACK1C, WBP2NL, MKRN3, DDX53, TM4SF1, TTR, BCAS1, NHERF4, DKK4, CALML3, HNMT, NECTIN4, PLA2G2F, GAGE4, CDC50B, DCAF8L1, LY6D, RNF186, BNIPL, BEX4, CCN6, TSTD1, PROM2, UPK1B, CDH26, PRDM9, PPP4R3C, CASP10, FAM25A, INAVA, IL1RN, SDR9C7, ADH4, SLAMF8, ASB15, ARHGAP32, KRT23, PSCA, RAB25, MRPS25, KRT80, TENT5D, UCN3, C9orf152, KRT14, KRT37, CCDC120, KRT20, C1orf210, GTSF1, SULT2A1, SLC10A5, SPINK4, TNFAIP2, SYT8, BATF, SLURP1, DHRS2, TMEM40, ADH7, FXYD4, SPDYC, DAPP1, FXYD3, LRRIQ4, TNS4, MAGEB6, GPX2, CBLC, SSX1, EHF, PTK6, ADH6, PLEKHG7, CACNA1A, INSL6, MAGEB2, CAPNS2, CLDN4, POF1B, CEL, CCL3, ZG16B, SLITRK6, IYD, TSPAN8, UPK2, KRT15, KLHDC7A, PSORS1C2, SPINK7, TREH, PRICKLE3, HNF4A, APOA2, ESM1, NAT1, TMPRSS12, C1orf116, ELF3, LRG1, KRT8, ZNF750, FTHL17, RPL10L, MOGAT2, YOD1, MAL2, GDPD3, MAGEB1, F11R, CAPS, RLN2, UGT2B15, SPINK1, SSX5, CASP8, PRR15L, MS4A13, GAGE12J, KRT17, CDK3, GUCA2B, RAET1E, TAF1B, TUBA3C, TMSB15B, SNCG, C11orf21, KRT18, ADGRF1, ELF1, GNAT3, BCL2L15, SSX3, S100A9, S100A16, PADI3, SFMBT1, GPR15LG, IL36R, LIPC, DENND2D, IL20RA, NAA11, S100A14, GUCA2A, ZNF556, AZGP1, HTR3C, PLA2G4F, ANXA9, CLDN1, CHMP4C, HABP2, TRIM29, ARL14, KRT7, DCAF4L2, EDARADD, PDZK1, ZXDB, IL12RB1, SSTR5, C11orf52, DNAJA4, ELF5, CD69, SPRR1A, TMSB15A, GPR152, DQX1, AGR2, S100P, BAGE, C11orf86, IL1B, PLA2G10, GBP6, SCNN1A, MGST1, TFF1, CXCL17
Column: 13148_2018_451_MOESM1_ESM.xlsx-1d_Survive_2yrs_hypomethylated-HGNC_Symbol
Caption: = 0.02. Identities of all genes significant by MethylMix are included in Additional file **1**  (XLSX 58 kb)

Genes (65): EPHX3, ZNF132, SLC6A15, ALX1, C2CD4D, LRRC4, ADAM32, LTC4S, H2AC14, LEP, SULT1C4, POU4F1, DIO3, CLIC6, CHRNE, DEMA1, GSTM5, HOXA11, TLX3, KLHL34, CIDEB, MSC, HPDL, COX7A1, HBQ1, HSPB6, PCDHB15, DEUP1, TBX18, FOXC2, FOXE1, NEFM, RSPH9, QRFPR, H1-1, RIC3, NKAPL, H2BC14, ZNF382, PITX1, MT1E, TAC1, ZNF671, PON3, ZNF418, ZFP42, ZNF492, BST1, EID3, H3C6, SP8, TRIM58, CYP1B1, ZNF208, TMEM106A, RPL39L, CXCL6, ZNF154, FOXG1, ZNF334, ZNF626, GSTM1, SNX32, NKX2-8, SLC10A4
Column: 13148_2018_451_MOESM1_ESM.xlsx-1e_Survive_2yrs_hypermethylated-HGNC_Symbol
Caption: = 0.02. Identities of all genes significant by MethylMix are included in Additional file **1**  (XLSX 58 kb)

Genes (138): ADH7, CARD6, SSX3, CTSW, AGR2, KLHDC7A, IL36R, NECTIN4, LIPC, C1orf210, PLEKHG7, DCAF4L2, PTK6, PROM2, VAMP8, CDC50B, EHF, PSORS1C2, DDX53, SOHLH1, NAA11, VCX3A, DAPP1, KRT8, RNF186, GAGE2D, TUBA3C, ZNF556, GPR87, S100P, TACSTD2, RPL10L, PLA2G4F, ANXA9, KRT14, ELF1, S100A14, SPDYC, KRTAP3-1, MIA, S100A16, GPX2, CLDN4, MIOX, KRT17, SYT8, GUCA2A, IYD, VHL, UPK1B, BNIPL, MAGEB2, BAGE, ELF5, PSCA, PPP4R3C, PRSS8, NOBOX, KRT15, SACK1C, SPINK1, TAF1B, PRDM9, IL1B, DCAF8L1, MAGEB1, KRT18, PTPN22, PLA2G10, LRRIQ4, RAB25, TFF1, CASP10, COQ3, FAM25A, KRT23, ADGRF1, FTHL17, BCAS1, SSX4, SSX1, GDPD3, KRT20, PLA2G2F, YOD1, CALML3, TMPRSS12, TM4SF1, BATF, TRIM29, ZNF750, CTNND1, MOGAT2, IL20RA, MSMB, PRR15L, DHRS2, CALML5, POF1B, MKRN3, SLC39A2, FXYD3, PRSS21, MAGEB6, ELF3, CDH26, CDK3, GPR15LG, MGST1, DQX1, CEL, ITGB6, SSX5, CCDC120, CSTA, CAPNS2, S100A9, TMEM40, GTSF1, GBP6, GAGE4, LRG1, LY6D, TENT5D, ARHGAP32, ARL14, ARHGDIB, CAPG, ZNF679, TSTD1, CAPS, IL12RB1, MAL2, INAVA, C1orf116, CCN6, CXCL17, C19orf33
Column: 13148_2018_451_MOESM1_ESM.xlsx-1f_Survive_2yrs_hypomethylated-HGNC_Symbol
Caption: = 0.02. Identities of all genes significant by MethylMix are included in Additional file **1**  (XLSX 58 kb)

Paper: PMC5809922
